Source: Rummagene, which extracts columns of genes from supplementary tables. Genes are given as human symbols even where the study used another organism, and not in the table's order.

Genes (14): ABCG8 APOE BCAS3 CYP46A1 FES FTO HNRNPUL1 IGF2BP1 NAA25 NPC1 PLA2G6 RPTOR SMG6 TNS1
Column: 12916_2021_1972_MOESM1_ESM.xlsx-eTable_4-Unnamed_9
Caption: The overall study design is shown in Fig. **1**  Additional file 1: Table S1. Summary of GWAS data. Table S2. SNP based heritability estimated by LDSC. Table S3. Partitioned genetic correlation between BF% and 2 cardiac traits. Table S4. Novel loci in MTAG for single trait compared with GWAS. Table S5. GO biological process pathway analysis for BF% and HF. Table S6. GO biological process pathway analysis for BF% and CAD. Table S7. Reactome pathways analysis for BF% and HF. Table S8. Reactome pathways analysis for BF% and CAD. Table S9. List of credible set SNPs in each locus from fine mapping. For each of the 5 BF% and HF shared loci, the table lists all SNPs within 500 kb in the 99% credible sets that were calculated. Table S10. List of credible set SNPs in each locus from fine mapping. For each of the 16 BF% and CAD shared loci, the table lists all SNPs within 500 kb in the 99% credible sets that were calculated. Table S11. Genome-wide significant loci by cross-trait meta-analysis at sentinel SNPs associated with BF% and HF with directional effect (Pmeta < 5×10-8; single trait P < 0.05). Table S12. Genome-wide significant loci by cross-trait meta-analysis at sentinel SNPs associated with BF% and CAD with directional effect (Pmeta < 5×10-8; single trait P < 0.05). Table S13. Specific characteristics of genetic instruments of MR analysis of BF% levels upon CVD traits. Table S14. Specific characteristics of genetic instruments of MR analysis of CVDs upon BF% levels. Table S15. MR analysis between BF% and cardiac traits in a leave one out approach. Table S16. MR analysis between BF% and cardiac traits for a single snp. Table S17. Significant overlap transcriptome-wide association analysis results between BF% and CVDs. (FDR<0.05). Table S18. Significant single-tissue eQTL from GTEx for 3 representative gene between BF% and HF. Table S19. Significant single-tissue eQTL from GTEx for 8 representative gene between BF% and CAD

Genes (10): BCAS3 CYP46A1 DGKH FES FTO HORMAD1 IGF2BP1 LPA MIA3 WDR12
Column: 12916_2021_1972_MOESM1_ESM.xlsx-eTable_12-Unnamed_11

Genes (13): ATP5MC1 CCDC92 GSTT1 NPC1 RBM6 RMC1 SLC22A3 SNF8 SULT1A1 TMEM106A UBA7 UBE2Z ZNF664
Column: 12916_2021_1972_MOESM1_ESM.xlsx-eTable_17-Table_S17_Significant_overlap_transcriptome-wide_association_analysis_results_between_BF_and_CVDs_FDR_0_05

Genes (7): DGKH FES FTO HORMAD1 LPA MIA3 WDR12
Column: 12916_2021_1972_MOESM1_ESM.xlsx-eTable_19-Table_S19_Significant_single-tissue_eQTL_from_GTEx_for_8_representative_gene_between_BF_and_CAD

Paper: PMC8082910
